Gene lists read by software from the paper's tables and supplementary files (Rummagene). Names were converted to human gene symbols, whatever the organism studied; row order is not kept.

Genes (32): ANAPC2, ARHGAP30, BCAS4, CASZ1, CDC42EP4, CFAP92, CHCHD6, ENTPD5, F7, GPBAR1, GRIK4, GSC, HOXC4, ICAM4, IGF2, INSL3, KCNT1, KCTD10, KRT80, LMNA, LZTS3, MTG1, NHSL3, NYAP1, POLR3GL, PSD3, PXDN, RXRA, SLC17A7, SLIT3, TOM1L2, ZNF394
Column: oncotarget-08-115326.nxml--D1-vs-_M1
Caption: 54 genes were downregulated in the lactation period, relative to the dry period (Table **3**)  DMR related genes between lactation period and dry period mammary glandsSCN1BMRPL18MTIF3EFNA4GBX1RGS3PLAGL1RBM38TEAD2FMNL1C102179837SYT11ARHGAP27KRT80MAB21L1SLC39A13ZNF750ALDH1L1SERPINB1TNS1PNLDC1

Genes (37): ALDH1L1, ATPAF2, B3GNT5, CTBP1, DTX1, EFNA4, EFNA5, ENTPD5, EVPL, FCGBP, FIS1, GRM1, INSL3, KHSRP, LHFPL4, LTK, MSX1, MTG1, NHSL3, NPY, NRDE2, NYAP1, PKN3, POLDIP2, PRRX1, PXDN, RBBP8NL, RPH3A, RXRA, SYT11, TCF7L2, TEAD2, TK1, TOM1L2, TRPM5, UROC1, ZNF19
Column: oncotarget-08-115326.nxml--D2-vs-_M1

Genes (39): ACAP1, APC2, BMP6, CCDC187, CDK14, CPZ, CRYAB, DLX6, EFNA4, EFNA5, EHBP1L1, EIPR1, FMNL1, GPN1, GSN, LAMB3, LMNA, MISP, MMD, MRPL18, MSX1, MTIF3, MYO15B, NBEA, NPY, NUDT8, PNLDC1, POLDIP2, PPARA, PSD3, RNF223, SAMD14, SCN1B, SDHB, SLC39A13, SMG5, TNIP2, TOPAZ1, ZNF750
Column: oncotarget-08-115326.nxml--D1-vs-_M2

Genes (20): ALDH1L1, ARHGAP27, EFNA4, FMNL1, GBX1, KRT80, MAB21L1, MRPL18, MTIF3, PLAGL1, PNLDC1, RBM38, RGS3, SCN1B, SERPINB1, SLC39A13, SYT11, TEAD2, TNS1, ZNF750
Column: oncotarget-08-115326.nxml--D2-vs-_M2

Paper: PMC5777775
